Source: Rummagene, which extracts columns of genes from supplementary tables. Genes are given as human symbols even where the study used another organism, and not in the table's order.

Genes (5): ANXA1 CLDN1 GAPDH MUC2 TRAF3
Column: 41598_2020_Article_74754.nxml--Gene
Caption: Gene expression of two references (GAPDH and β-actin) and five targets (Interleukin-1 [IL-1], IL-6, mucin**2**)  Sequences of primer pairs used for amplification of target and reference genes.1ANXA1ReverseTRAF3MUC2CLDN1OCLDNGAPDHβ-Actin

Paper: PMC7573599
